Gene lists read by software from the paper's tables and supplementary files (Rummagene). Names were converted to human gene symbols, whatever the organism studied; row order is not kept.

Genes (20): HRAS KRAS DCK ERCC1 MGMT EZH2 KIT PTEN BRCA1 TLE3 BRAF NRAS TOP1 PIK3CA SSTR2 TUBB3 DHFR ERBB3 MYC AR
Column: pone.0196556.s001.xlsx-Sheet1-Biomarker
Caption: be a drug association. There were frequently multiple associations found for the same drug. **S1 Table**  Drug association rules for 20 randomly selected cases.(XLSX)  Click here for additional data file

Paper: PMC5922576
